Gene lists read by software from the paper's tables and supplementary files (Rummagene). Names were converted to human gene symbols, whatever the organism studied; row order is not kept.

Genes (22): AMELX, COL17A1, DLX3, ENAM, FAM20A, FAM20C, GPR68, ITGB4, KLK4, LAMA3, LAMB3, LAMC2, LTBP3, MMP20, ODAPH, ORAI1, PEX1, PEX6, SACK1H, SLC11A2, STIM1, WDR72
Column: sfab279_supplemental_file.docx-0-GENE
Caption: The patient subsequently had several dental extractions. AI gene panel testing of 22 genes (**Supplementary Table S1**)  Click here for additional data file

Paper: PMC8967678
